Paper: PMC3706780
Gene lists read by software from the paper's tables and supplementary files (Rummagene). Names were converted to human gene symbols, whatever the organism studied; row order is not kept.

Column: gm452-S4.XLS-Supplementary_Table_4-Gene
Caption: showing significant differential expression with both region and disease are presented in Additional file **4**  Additional file 4Table S4. All genes that are both disease-altered and region-enriched  Click here for file
Genes (641): A2M AACS ABCA1 ABCG4 ABHD12 ABHD14A ABHD5 ABLIM1 ACAA2 ACHE ACKR3 ACOX1 ACTL6A ACTR1A ACVR1B ADAM11 ADAM19 ADARB1 ADGRL1 ADGRV1 ADORA1 ADORA3 AGAP3 AGPAT2 AGT AK2 AKR7A2 ALKBH6 ALKBH8 ALOX5AP AMIGO1 AMOT ANAPC16 ANKRD22 ANKRD24 ANKS1B ANO6 ANTXR1 AP2S1 APBB3 APPL2 ARHGAP18 ARHGDIG ARHGEF11 ARHGEF9 ARIH2 ARPC1A ARPC4 ARRB1 ASB1 ASB3 ASPHD1 ATL1 ATP13A2 ATP1A1 ATP2B3 ATP6V0E1 ATRAID B3GALT2 B3GNT4 BAG4 BBOX1 BCAR3 BCL11A BCL2 BCL6 BLOC1S5 BRI3 BTBD3 BTG1 BUD31 C1orf162 CABYR CACNA1A CACNG2 CALB2 CALD1 CALY CAPN2 CARMIL2 CARS1 CASP7 CAT CBFB CBLN3 CCDC32 CCDC50 CCN1 CCNE1 CD14 CD164 CD4 CD99L2 CDC14A CEBPB CEND1 CEP112 CEP135 CFAP58 CHPT1 CHRM1 CHRNB1 CLIC1 CMBL CMTM6 CNN3 CNOT3 COPS7A COPS7B CORO7 CPE CPNE3 CPS1 CPT1C CRH CRLF3 CRMP1 CSGALNACT1 CSMD2 CSNK2A2 CSRP1 CSTB CTDSPL CTNNA1 CXCL12 CXCL14 CYBA CYBRD1 CYP2U1 CYSTM1 DAGLA DCBLD2 DCTN1 DDAH1 DDAH2 DDX21 DDX3X DENND2D DGCR2 DGUOK DHDDS DIO2 DIPK1B DLG2 DNAJB5 DNAJC5 DNAL4 DNASE2 DOCK10 DOCK7 DOLPP1 DOP1B DPF3 DPYSL3 DPYSL4 DRAM1 DRC11 DSE DTNB DUSP26 DYNLT1 ECH1 ECHDC2 ECI2 EDC4 EEF1A2 EFEMP2 EFHD2 EGFLAM EGFR EIF4A1 EIF5A2 ELAPOR1 ELOVL6 EMX2 ENTPD6 EPB41L5 EPS15 EPSTI1 EXD2 EZR F11R FAM133A FAM241A FAM241B FAM81A FAR1 FAS FBXO2 FBXO44 FBXO8 FCGRT FDX2 FERMT2 FGF2 FGF9 FHL2 FIBP FLRT1 FLRT3 FNBP1L FNDC5 FOS FOXD1 FOXN3 FOXO3 FOXRED1 FPR1 FRMD4A FSD1 FTH1 FXYD1 FXYD5 FYN GADD45A GAL GALM GALNT16 GASK1B GINS2 GJA5 GLB1 GMNN GNA12 GNA13 GNAO1 GNG5 GPR137B GPR162 GPR65 GPRC5C GPT2 GRAMD2B GRM1 GRM3 GRSF1 GYG1 GYPC HADH HARS1 HCLS1 HDGF HECW2 HEPH HERPUD1 HHIP HM13 HMGB2 HMGCR HMGN1 HS3ST4 HSD17B14 HSDL2 ID3 IFI16 IFI6 IFITM3 IGSF11 IGSF8 IL13RA1 IMP4 IMPA2 INHBB INPP5J INVS IQGAP1 IQGAP2 ITGA9 JAKMIP3 JTB KBTBD8 KCNJ16 KCNK10 KCNMA1 KCNQ2 KCNT2 KDM3A KIF17 KIF1A KLC1 KLF11 KLF6 LGALS1 LHFPL4 LHFPL6 LIFR LIMK2 LINGO2 LNPEP LPIN1 LRIG1 LRR1 LRRC20 LRRC3 LRRC42 LRRC51 LRRC8A LSAMP LSM4 LTBR LY6E LYVE1 MACROH2A2 MAFA MAFB MAGEE1 MAGI1 MANEAL MAOA MAP1A MAP1LC3A MAP3K5 MAPK4 MAPK8IP3 MAPRE1 MAPT MCF2L2 MCHR2 MCL1 MCUB METAP2 MFSD12 MGRN1 MGST1 MICU1 MID1 MIS12 MLXIPL MOCS2 MPHOSPH8 MPPED2 MRO MRPL4 MRPS11 MRPS12 MS4A6A MSI2 MSRB3 MT1A MT1M MT1X MT2A MVD MVK MVP MXI1 MYADM MYBPC1 MYG1 MYL6 NAP1L5 NCALD NCDN NDP NEBL NECAB2 NECAB3 NEXN NFATC2IP NIBAN1 NINJ1 NIPA1 NKD2 NMNAT3 NOC2L NOL6 NOP10 NPAS1 NPSR1 NR2F2 NRIP3 NRP1 NTN4 NTRK2 NUDCD3 NUDT18 NUP205 NXPE3 NXT1 OGDHL OSBPL11 OXCT2 P4HTM PAK2 PALM2AKAP2 PAMR1 PAPLN PARK7 PARVG PATL1 PAWR PCBP2 PCNX2 PCNX4 PCSK7 PDE1A PDE4DIP PDLIM7 PFKFB3 PGM1 PHPT1 PHYHIP PIGC PIN1 PIN4 PITPNC1 PLAAT4 PLCB1 PLCE1 PLEKHA1 PLEKHA6 PLEKHG1 PLEKHO2 PLIN2 PLOD2 PLPP1 PLPPR5 PNCK PNMA3 PNRC2 PODXL2 POGLUT3 POMT1 PON2 POU3F2 PPARA PPARD PPARG PPFIA1 PPFIA4 PPM1H PPME1 PPP1R14C PPP1R16B PPP2R5B PPP4R3B PRDM8 PRDX6 PRKD1 PROK2 PRRT3 PRSS3 PSMC3 PSPC1 PTGES2 PTK2B PTPN1 PTPN12 PTPRC PTTG1IP RAB26 RAB4B RAB9A RAC2 RACK1 RAMP1 RANBP3L RASSF4 RASSF5 RAVER2 RBBP6 RBFOX2 RBM44 RBMS1 RDH12 REC8 REM2 RERG RGMA RHBDL3 RHOA RHOB RHOBTB3 RHOC RIOK1 RIT1 RLIG1 RNF112 RNF123 RNF157 RNF19A RNF20 RNMT RNPS1 ROGDI RP2 RPL38 RPS16 RPS6KA2 RRP15 RTF1 RUFY2 RUFY3 RUNDC3B RUSC2 RUSF1 RXRG SASH1 SAT1 SAXO4 SBF2 SCAMP1 SCGN SCN1A SDAD1 SDC2 SEC11A SEC31A SELENBP1 SELENOS SEMA4B SEMA5B SERP1 SERPINB1 SERPINB6 SETBP1 SEZ6L2 SF3B1 SGSM1 SH3GL3 SHF SLAMF6 SLC22A5 SLC25A11 SLC25A18 SLC25A20 SLC29A4 SLC2A10 SLC35F1 SLC35F3 SLC35G5 SLC39A11 SLC39A3 SLC39A4 SLC44A3 SLC47A1 SLC66A2 SLC6A1 SLC6A17 SLC7A11 SLC7A4 SLC9A1 SLITRK3 SMPD3 SNAP23 SNRPG SNTA1 SNTB2 SNX11 SNX33 SNX5 SON SORCS1 SOX2 SOX9 SP100 SPAG9 SPATA13 SPHK1 SRGAP1 SRGN SRPRA STAG2 STAT3 STAU1 STK3 STOM STX6 SUCLG2 SULF2 SV2A SVOP SWAP70 TAC3 TANK TCEA2 TCEAL4 TGDS TGFBR3 THBS3 THSD1 TLL1 TLR7 TM2D1 TMEFF2 TMEM141 TMEM14C TMEM151A TMEM169 TMEM47 TMEM74 TMEM97 TMT1A TMT1B TMX1 TNFSF13B TOMM22 TOMM40 TOR1AIP1 TP53BP2 TPD52 TPD52L1 TPP1 TRAM1 TRIM6 TRIP6 TRUB2 TSLIG3C TSPO TUBA1B TXNDC12 UBALD1 UBE2D3 UBE2L6 UBE4B UBXN6 UNC13A UNG USP5 UTP6 VAC14 VAMP5 VASH2 VIM WASF2 WDR74 WNT10A WNT7B WWTR1 XAF1 XKR8 XRN2 YAP1 ZDHHC22 ZFYVE27 ZMYND12 ZNF174 ZNF362 ZNF415 ZNF512B ZYG11B

Column: gm452.nxml--Gene
Caption: list by P-value (the top ten genes of each comparison are presented in Table **3**)  Top genes differentially expressed by disease and regionGenes regionally DE in control onlyCA1-specificSPARCL1CYP1B1PPP1R16BKCNH3EPHB1STOX1MT1MID2SOX2GPAMCA3-specificNRIP3ABHD12TMEM158TSPAN18TOMM34CCDC109AHOMER2CPNE4LINGO1HMGCRGenes changing with AD in CA1 onlyDown with ADSEPT5CSPG5WFDC1KCNIP1CXCL14ANKRD20A1SEC14L5LOC648639ARPP-21ADRA1BUp with ADS100A6GEMPFKFB3SERPINA3TPST1SPARCCAB39LRCN1DMNBCL2
Genes (39): ABHD12 ADRA1B ANKRD20A1 ARPP21 BCL2 CAB39L CPNE4 CSPG5 CXCL14 CYP1B1 EPHB1 GEM GPAM HMGCR HOMER2 ID2 KCNH3 KCNIP1 LINGO1 MCU MT1M NRIP3 PFKFB3 PPP1R16B RCN1 S100A6 SEC14L5 SEPTIN5 SERPINA3 SOX2 SPARC SPARCL1 STOX1 SYNM TMEM158 TOMM34 TPST1 TSPAN18 WFDC1

Column: gm452-S2.XLS-Supplementary_Table_2-Gene
Caption: genes in CA1 and CA3 separately, and then annotated these gene lists using EASE [**2**]  Additional file 2Table S2. All differentially expressed genes across all comparisons  Click here for file
Genes (2392): A2M A2ML1 A4GALT AACS AAK1 AARSD1 ABCA1 ABCA3 ABCB9 ABCC12 ABCC3 ABCC4 ABCC5 ABCG4 ABHD12 ABHD14A ABHD4 ABHD6 ABHD8 ABI3 ABI3BP ABLIM1 ABTB3 ACACB ACADL ACAP1 ACAT1 ACBD7 ACHE ACKR3 ACOT7 ACOX2 ACP2 ACP4 ACRV1 ACSBG1 ACSL4 ACSL5 ACSL6 ACSM5 ACTA1 ACTA2 ACTL6A ACTN1 ACTR1B ACTR3 ACTRT1 ACVR1B ACY1 ADA ADAM11 ADAM19 ADAM22 ADAMTS8 ADAMTSL2 ADAP1 ADAP2 ADARB1 ADCY1 ADCY2 ADCY8 ADCY9 ADD3 ADGRB3 ADGRF5 ADGRG1 ADGRL1 ADGRL2 ADGRV1 ADH1A ADHFE1 ADIRF ADM ADORA1 ADORA2B ADORA3 ADRA1B ADRB2 AEBP1 AFAP1 AFAP1L2 AFF1 AFF2 AFF3 AGAP1 AGAP2 AGAP3 AGK AGL AGPAT4 AGT AGTRAP AHCYL1 AHCYL2 AHI1 AHNAK AHNAK2 AIF1 AJAP1 AK1 AK5 AKAP12 AKAP6 AKAP8 AKR1C2 AKR1C3 AKR1C4 AKR7A2 AKR7A3 ALDH1A2 ALDH1A3 ALDH1L1 ALDH2 ALDH3A1 ALDH4A1 ALDH6A1 ALDH7A1 ALKBH6 ALOX15B ALOX5AP ALPK1 AMOT AMPH ANAPC16 ANAPC4 ANG ANGEL2 ANGPT1 ANGPTL4 ANKRD10 ANKRD20A1 ANKRD24 ANKRD29 ANKRD35 ANKRD36B ANKRD39 ANKRD62 ANKRD9 ANKS1A ANKS1B ANO3 ANO6 ANOS1 ANTXR1 ANTXR2 ANXA1 ANXA11 ANXA2 ANXA5 ANXA6 AP1G2 AP1S1 AP1S2 AP2A1 AP2A2 AP2B1 AP3B2 AP3M2 AP4B1 APBA2 APBB1IP APBB3 APC APCDD1 APLNR APLP1 APOC1 APOE APOL1 APPL2 AQP1 AQP4 ARC ARF1 ARFGAP3 ARHGAP19 ARHGAP26 ARHGAP33 ARHGDIB ARHGDIG ARHGEF17 ARHGEF25 ARHGEF3 ARHGEF6 ARHGEF7 ARHGEF9 ARK2C ARK2N ARL6IP6 ARPC1A ARPP21 ARRB1 ARRDC2 ARSF ART3 ASAP1 ASAP2 ASIC1 ASIC2 ASNS ASPHD1 ASRGL1 ASTN2 ASXL2 ATAT1 ATF3 ATL1 ATP13A2 ATP1A1 ATP1A2 ATP1A3 ATP1B1 ATP1B2 ATP2A2 ATP2B1 ATP2B3 ATP2B4 ATP5ME ATP6AP1 ATP6V0A1 ATP6V0B ATP6V0D1 ATP6V0E1 ATP6V0E2 ATP6V1A ATP6V1B2 ATP6V1C1 ATP8A2 ATPAF1 ATXN7L2 B2M B3GALT2 B3GLCT B4GALNT1 B4GALT6 BABAM1 BAG3 BAG4 BAIAP2 BAIAP3 BASP1 BATF3 BBLN BBOX1 BBS2 BBS7 BBX BCAN BCAP29 BCAR3 BCAS1 BCAS4 BCAT1 BCHE BCL11A BCL2 BCL6 BDH2 BEGAIN BEND6 BEX2 BHLHE40 BHLHE41 BHMT2 BIRC2 BIRC3 BLCAP BMERB1 BMI1 BMP6 BMPR1A BOC BRI3 BRINP2 BRINP3 BRSK1 BRSK2 BRWD1 BSCL2 BSN BST2 BTBD3 BTBD7 BTD BTG1 BUB3 C17orf58 C19orf12 C1QA C1QB C1QC C1R C1RL C1S C1orf162 C1orf216 C1orf52 C1orf54 C1orf87 C22orf15 C2CD2 C2CD2L C5AR1 C6orf52 C7orf57 CA10 CA12 CA4 CA8 CAB39L CABCOCO1 CABLES1 CABYR CACNA1A CACNA1C CACNA1E CACNA1I CACNA2D3 CACNG2 CADM3 CADPS CADPS2 CALB2 CALCOCO2 CALD1 CALN1 CALY CAMK1D CAMK1G CAMK2B CAMK2N1 CAMK2N2 CAMKK2 CAMSAP1 CAP2 CAPN5 CAPRIN2 CAPS CAPSL CAPZA2 CARD19 CARM1 CARMIL1 CARMIL2 CARTPT CASC3 CASK CASP1 CASR CAT CAV1 CAVIN2 CBFB CBLN4 CBR3 CBS CBX6 CCDC136 CCDC28A CCDC3 CCDC32 CCDC50 CCDC6 CCDC81 CCK CCL15 CCL2 CCM2 CCN1 CCN2 CCND1 CCNE1 CCNF CCNG1 CCNO CD14 CD151 CD163 CD164 CD24 CD2BP2 CD34 CD4 CD44 CD47 CD59 CD68 CD74 CD83 CD86 CD99 CD99L2 CDC14A CDC20 CDC26 CDC40 CDC42EP4 CDCA7 CDH10 CDH12 CDH24 CDK14 CDK5 CDK5R1 CDK5R2 CDKN1B CEBPB CEBPD CEBPG CELF2 CELF3 CELF4 CELSR2 CELSR3 CEND1 CENPN CEP112 CEP19 CES1 CES2 CETN2 CFAP126 CFAP300 CFAP61 CFAP95 CFD CFH CFI CGNL1 CGRRF1 CH25H CHCHD6 CHD5 CHGB CHI3L2 CHM CHN1 CHN2 CHPT1 CHRD CHRM1 CHST1 CHST12 CHST6 CHST7 CHSY3 CIB2 CIMAP3 CKMT2 CKS2 CLCN6 CLDN10 CLDND2 CLEC4G CLEC5A CLIC1 CLK1 CLK4 CLMP CLSTN2 CLSTN3 CLTB CLXN CMAS CMBL CMTM3 CMTM4 CMTM7 CMTM8 CNFN CNGB1 CNIH2 CNN3 CNNM1 CNOT8 CNTFR CNTNAP1 CNTNAP2 COBL COBLL1 COCH COL4A1 COL8A1 COL8A2 COL9A1 COLEC12 COPS3 COQ8A CORO2A CORO2B CORO6 CORO7 COX7A1 COXFA4L2 CP CPAMD8 CPE CPEB1 CPEB3 CPEB4 CPLX1 CPLX2 CPNE4 CPNE6 CPNE8 CPQ CPS1 CPT1C CPVL CRH CRISPLD1 CRK CRMP1 CRTAP CRY2 CRYAB CSGALNACT1 CSMD2 CSMD3 CSNK1G1 CSNK2A1 CSNK2A3 CSPG5 CSRNP1 CSRNP3 CSRP1 CSRP2 CSTB CTDSP2 CTDSPL CTNNBIP1 CTNND2 CTPS1 CTPS2 CTSD CTSH CTSO CTSZ CTXN1 CUL4A CX3CR1 CXCL12 CXCL14 CXCR4 CYB561A3 CYB5D1 CYBA CYBRD1 CYFIP1 CYFIP2 CYGB CYP1B1 CYP2J2 CYP2U1 CYP4F11 CYP4F12 CYP4V2 CYSTM1 DAAM1 DACH2 DAD1 DAGLA DCAF12 DCBLD2 DCDC1 DCN DDAH1 DDIT4 DDIT4L DDN DDR1 DDR2 DDX17 DDX28 DDX54 DENND2B DENND2D DEPDC5 DEPP1 DERA DGCR2 DGCR6 DGKG DGKQ DHCR24 DHCR7 DHDDS DHRS3 DHRS7 DHRS9 DHX40 DIAPH2 DIO2 DIPK1B DIRAS1 DISP2 DLG2 DLGAP2 DLGAP3 DLGAP4 DLL3 DLX1 DLX5 DNAH6 DNAI4 DNAJB1 DNALI1 DNASE2 DNM1 DNM3 DOC2A DOCK10 DOCK7 DOK6 DOP1B DPF1 DPF3 DPP10 DPP6 DPY19L1 DPYSL3 DPYSL4 DRAM2 DRC1 DRC11 DRC9 DSC2 DSE DTNA DTNB DUSP1 DUSP23 DUSP5 DUSP8 DUT DYNC1H1 DYNC1I1 DYNC2I2 DYNC2LI1 DYNLRB2 DYNLT1 DYNLT3 DYNLT5 EBI3 ECHDC2 ECHDC3 ECI2 ECM2 EDN1 EDN3 EDNRB EEF1A2 EEF1AKMT3 EEF1G EEF2K EEIG2 EFCAB14 EFCC1 EFEMP1 EFHD2 EFNB2 EFNB3 EGFLAM EGFR EGR1 EHBP1 EHD3 EIF3L EIF4E3 EIF4G3 EIF5A2 ELAPOR1 ELAVL3 ELF1 ELF2 ELK1 ELMO1 ELOA ELOVL2 ELOVL4 ELOVL5 ELOVL6 EMID1 EMP1 EMP3 EMX2 ENAH ENC1 ENDOD1 ENG ENHO ENKD1 ENKUR ENO3 ENOX2 ENTPD2 ENTPD4 ENTPD6 ENTREP1 EPAS1 EPB41L1 EPB41L2 EPB41L4B EPCIP EPDR1 EPHA10 EPHA4 EPHA5 EPHB1 EPM2AIP1 EPS15 EPS15L1 EPS8 EPSTI1 ERBB2 ERBIN ERC2 ERICH1 ERMAP ESRRG ETFA ETFB ETFDH ETNPPL EVI5L EXD2 EXOC6 EXOC7 EXOG EXPH5 EXT1 EYA2 EZR F12 F2RL1 F3 FAAH FABP3 FABP5 FABP6 FABP7 FAM111A FAM133B FAM135B FAM13A FAM167A FAM171A1 FAM181A FAM184A FAM216A FAM216B FAM241A FAM241B FAM43A FAM81A FAR1 FAR2 FASN FBXL16 FBXL2 FBXO2 FBXO30 FBXO32 FBXO41 FBXO8 FBXW11 FBXW5 FCER1G FCGR1A FCGR2A FCGRT FCHO1 FCRLB FDPS FECH FERMT2 FEZ1 FEZF2 FGA FGD2 FGF11 FGF13 FGF2 FGF23 FGF9 FGFRL1 FHL1 FHL2 FIBCD1 FILIP1 FJX1 FKBP11 FKBP1A FKBP1B FKBP5 FKRP FLNC FLRT3 FNBP1L FNDC5 FNTB FOLR2 FOS FOXC1 FOXO1 FOXO3 FOXRED1 FPR1 FRMD4A FRMD6 FRMPD1 FRMPD3 FRMPD4 FRS3 FSD1 FSTL1 FSTL5 FUT9 FXYD1 FXYD6 FXYD7 FYB1 FYN FZD7 FZD8 GABBR1 GABBR2 GABRB3 GABRD GABRG1 GAD1 GAD2 GADD45A GADD45B GADD45G GAL GALM GALNT15 GALNT16 GALNT17 GALNT18 GALNT9 GAP43 GARNL3 GAS2L3 GAS7 GASK1B GCAT GCLM GDF10 GEM GFAP GFOD1 GFOD2 GFPT1 GFRA2 GIMAP4 GIMAP7 GIMAP8 GINS2 GIT1 GJA1 GJB6 GLDC GLDN GLIS3 GLRB GLRX GLS GLUL GMNN GMPR GNA12 GNA13 GNA15 GNAO1 GNB4 GNG11 GNG3 GNG4 GNG5 GNG7 GOLGA8A GOLGA8B GOLIM4 GOLM1 GOLPH3 GOT1 GPAM GPC4 GPC5 GPER1 GPHN GPM6A GPM6B GPR137B GPR162 GPR183 GPR22 GPR34 GPRC5C GPT2 GRAMD1C GRAMD2B GRB14 GREM1 GRIK1 GRIK4 GRIK5 GRIN1 GRIN2C GRM1 GRM2 GRM3 GRM4 GRP GRSF1 GSE1 GSK3B GSN GSTM1 GSTM2 GSTM3 GSTM5 GUCY1B1 GXYLT1 GYG1 GYG2 H1-1 H1-2 H2AC18 H2AC20 H2BC12 H2BC5 HACD2 HADHB HAGH HAMP HAP1 HAPLN4 HARS1 HAT1 HAVCR2 HBA2 HBB HCLS1 HCN2 HCST HECW2 HELZ2 HEPH HERC1 HERPUD1 HES1 HES4 HFE HHIP HIBCH HID1 HIF3A HIGD1B HILPDA HLA-A HLA-B HLA-DPB1 HLA-DQA1 HLA-DRA HLA-DRB4 HLA-E HLA-F HMBOX1 HMGB2 HMGCR HMGCS1 HMGN1 HMGN5 HNRNPU HOMER2 HOMER3 HOOK1 HOXD13 HPCA HPR HRH3 HRK HS3ST2 HS3ST4 HSD11B1L HSD17B14 HSD17B6 HSDL1 HSDL2 HSPA1B HSPB2 HSPB6 HSPB7 HSPB8 HSPH1 HTR7 HTRA1 HVCN1 HYAL3 HYOU1 ICA1 ICAM5 ID1 ID2 ID3 ID4 IDH2 IDH3A IDS IFI16 IFI27L2 IFI44 IFI44L IFI6 IFIT1 IFIT2 IFIT3 IFITM1 IFITM2 IFITM3 IFRD1 IFRD2 IFT38 IFT56 IFT88 IGDCC3 IGDCC4 IGF2R IGFBP7 IGFLR1 IGSF11 IGSF21 IGSF5 IL13RA1 IL17D IL18BP IL20RA IL33 IL34 IL7R IMPA2 INF2 INPP5J INTU IP6K1 IPCEF1 IPO11 IQSEC1 IRAG1 IRAG2 IRAK1 IRF2BP2 IRF2BPL IRF9 IRS2 IRX3 ISG20 ISLR ITGA10 ITGA2 ITGA7 ITGA8 ITGAV ITGB2 ITGB4 ITGB5 ITGB8 ITM2C ITPKA ITPKB ITPR1 ITPR2 ITPRID2 ITPRIP ITSN1 JAKMIP2 JAKMIP3 JAM2 JHY JPH1 JPH4 JUN JUNB KALRN KANK1 KCNA1 KCNA5 KCNAB1 KCNG1 KCNG3 KCNH3 KCNIP1 KCNJ16 KCNJ4 KCNJ6 KCNK12 KCNK3 KCNMA1 KCNMB4 KCNN2 KCNQ2 KCNS1 KCNS2 KCNT1 KCNT2 KCTD12 KCTD13 KCTD6 KDM3A KHDRBS3 KIAA0513 KIAA0930 KIF17 KIF1B KIF21B KIF3C KIF5A KIFAP3 KIFC2 KIT KITLG KLC1 KLC2 KLF12 KLF15 KLF2 KLF6 KLHL13 KLHL2 KLHL21 KLHL5 KLK7 KNDC1 KPNA4 KRT17 KRT222 KSR2 L1CAM LAMA5 LAMP5 LANCL1 LAP3 LAPTM4B LAPTM5 LARGE1 LARP1 LARP4 LATS2 LBH LCN15 LCP1 LDB2 LDHA LDHB LDLR LEF1 LEPROT LGALS1 LGALS3 LGALS8 LGI1 LGI3 LHFPL4 LHFPL6 LHX6 LIFR LIMK1 LIMS1 LINGO1 LINGO2 LIPG LMO4 LMTK1 LMTK3 LONP2 LONRF2 LPAR4 LPAR5 LPCAT1 LPIN1 LPL LRATD2 LRFN5 LRIG1 LRIT2 LRP10 LRP2BP LRP3 LRP4 LRP5 LRRC1 LRRC3B LRRC49 LRRC51 LRRC7 LRRC8A LRRC8D LRRN2 LRRN3 LRRTM1 LSAMP LSM11 LSM4 LTBP3 LUZP1 LY6E LY6H LY86 LY96 LYN LYPD1 LYPD6 LYSMD2 LYVE1 LZTS1 MADD MAF MAFB MAGEE1 MAL2 MAOA MAOB MAP1A MAP1B MAP1S MAP2 MAP2K1 MAP2K4 MAP3K10 MAP3K20 MAP3K5 MAP3K6 MAP3K9 MAP7D2 MAPK1 MAPK4 MAPK8IP2 MAPK8IP3 MAPKAP1 MAPRE3 MAPT MARCKS MARCKSL1 MARK1 MASP1 MAST1 MATK MATN2 MBOAT2 MBOAT7 MBP MCF2 MCL1 MCM6 MCRIP2 MCU MCUB MDGA1 MDH1 MDK ME3 MECOM MECR MED14 MEF2C MEGF9 MEIS2 MEIS3 MERTK MESP1 METRNL MEX3B MFAP4 MFAP5 MFGE8 MFSD12 MGAT3 MGAT4C MGLL MGST1 MIB2 MICAL2 MICU1 MID1 MKX MLXIPL MMD2 MMP28 MMRN1 MN1 MOB3B MOBP MORC1 MOXD1 MPP2 MPPED1 MPPED2 MRAS MRGPRF MRPL13 MRPL15 MRPL35 MRPS6 MRTFA MS4A6A MS4A7 MSC MSI2 MSMO1 MSN MSRB3 MT1A MT1E MT1F MT1G MT1H MT1M MT1X MT2A MTMR11 MTMR4 MTMR6 MTMR9 MTTP MUC1 MVD MX1 MX2 MXI1 MXRA7 MYBPC1 MYCN MYG1 MYH10 MYL3 MYL9 MYO10 MYO16 MYO1B MYO5C MYOF MYOT MYRIP N4BP2L1 NAALAD2 NADK2 NAMPT NAP1L5 NAPB NAPG NAPRT NARF NAV2 NBL1 NCALD NCAN NCDN NCEH1 NCK2 NCOA7 NCR3LG1 NCS1 NDFIP1 NDP NDRG2 NDRG3 NDRG4 NDUFS4 NEBL NECAB1 NECAP1 NECTIN3 NEDD9 NEFH NEK1 NEK11 NEK2 NELL1 NELL2 NEMP1 NETO2 NEU4 NEURL1 NEUROD2 NEUROD6 NEXMIF NFE2L1 NFE2L2 NFIL3 NGB NHLH2 NHS NIBAN1 NIBAN2 NINJ1 NIPA1 NKAIN4 NKD2 NLGN1 NLGN4X NME7 NMNAT2 NNAT NOCT NOS1AP NOTCH3 NOVA1 NPAS1 NPC2 NPL NPR2 NPTN NPTX1 NPTXR NQO1 NR2E1 NR2F2 NR3C2 NREP NRGN NRIP3 NRP1 NRSN1 NRXN3 NSF NSG2 NSMF NT5C2 NT5DC3 NT5E NTF3 NTN4 NTRK2 NTSR2 NUAK1 NUDCD3 NUDT18 NUDT5 NUP62CL NUP93 NUPR1 NWD2 NXN NXPH1 NXPH2 OAF OAS2 OAS3 OCRL OGDHL OGFOD1 OGFRL1 OLFM1 OLFML2B OLFML3 OLIG2 OMG OPA1 OPA3 OPCML OPRK1 OPRL1 OR11L1 OR7A5 OR8H3 ORC5 OSBP2 OSBPL11 OSGIN2 OSR1 OTOF OTUB1 P2RX2 P2RY12 P2RY13 P3H2 P4HA1 P4HTM PAAF1 PABPC1 PACSIN1 PAGR1 PAICS PAIP1 PAK2 PAK3 PAK6 PALLD PALM PALM2AKAP2 PANX2 PAPLN PAPSS2 PARP4 PARP9 PAX6 PBX3 PBXIP1 PC PCBP3 PCDH18 PCDH20 PCDH8 PCDHA1 PCDHAC2 PCDHB4 PCNX2 PCP4 PCSK1N PDE1A PDE1B PDE4A PDE5A PDE7B PDE8B PDGFRA PDGFRB PDIA6 PDK4 PDLIM7 PDPN PDS5A PDYN PDZD2 PDZD4 PDZD7 PEBP4 PEG3 PELI1 PELI3 PENK PEX16 PFKFB3 PFN2 PGAM2 PGAP1 PGAP4 PGBD5 PGM1 PGM2L1 PGM5 PGRMC1 PHACTR2 PHAF1 PHB1 PHGDH PHKG1 PHYHD1 PHYHIP PI16 PIERCE1 PIEZO2 PIGX PIK3C2B PIM1 PIM2 PIM3 PIPOX PIR PITPNC1 PKD1 PKIB PKNOX2 PLA2G3 PLA2G5 PLAAT4 PLAC9 PLAT PLCB1 PLCD1 PLCD3 PLCE1 PLCG1 PLD2 PLD3 PLEC PLEKHA2 PLEKHA4 PLEKHA5 PLEKHA6 PLEKHA7 PLEKHB2 PLEKHG1 PLGRKT PLIN1 PLIN2 PLIN4 PLK2 PLLP PLOD2 PLPP1 PLPP3 PLPPR5 PLSCR4 PLTP PLXDC2 PLXNA1 PMPCA PNCK PNISR PNKD PNMA3 PNMT PNN PNO1 PNPLA4 PODXL2 POGLUT3 POLR3A POLR3H POMGNT2 POMT1 PON2 PON3 POPDC3 POU3F1 POU3F2 PPA2 PPARD PPARG PPFIA1 PPFIA2 PPFIA4 PPFIBP1 PPIL6 PPIP5K1 PPM1D PPM1E PPM1H PPM1M PPME1 PPP1R13B PPP1R13L PPP1R14C PPP1R16A PPP1R16B PPP1R1B PPP1R3C PPP2CA PPP3CA PPP3CB PPP3R1 PPP4R4 PPTC7 PRCP PRDM16 PRDM8 PRDX1 PRDX4 PRDX6 PREPL PRICKLE2 PRKAR1B PRKCA PRKCD PRKCE PRKCG PRKCZ PRKD1 PRKX PROK2 PROX1 PRP4K PRPH PRR4 PRR5 PRRG3 PRRT1 PRRT2 PRRT3 PRRX1 PRSS3 PSAT1 PSD PSD4 PSMD8 PSME1 PSMG3 PTBP3 PTCHD1 PTGES2 PTGS1 PTK2B PTPDC1 PTPN1 PTPN12 PTPRA PTPRE PTPRF PTPRG PTPRK PTPRN PTPRO PTPRR PTPRZ1 PTTG1 PTTG1IP PUS7 PWWP3B PXMP2 PXYLP1 PYCARD PYGL QSOX1 RAB11FIP3 RAB11FIP5 RAB13 RAB15 RAB23 RAB26 RAB29 RAB34 RAB37 RAB5C RAB6B RAB9B RABEPK RAC2 RAC3 RALB RALGPS2 RALYL RAMP1 RANBP3L RAP1GAP2 RAP1GDS1 RAP2B RAPGEF4 RAPGEFL1 RARA RARRES2 RASD1 RASD2 RASGEF1C RASIP1 RASL10A RASL10B RASL12 RASSF4 RASSF5 RASSF6 RAVER2 RB1CC1 RBBP8 RBFOX1 RBFOX2 RBM17 RBM23 RCAN2 RCN1 RDH10 REC8 REEP1 REEP2 REEP6 RELL2 RELN REM2 RERG RESP18 REXO1 RFTN1 RFTN2 RGCC RGMA RGMB RGR RGS1 RGS10 RGS12 RGS14 RGS16 RGS17 RGS20 RGS4 RGS5 RGS7 RHBDD2 RHBDF1 RHBDL1 RHBDL3 RHOB RHOBTB3 RHOC RHOJ RHOQ RHPN2 RIDA RIMBP2 RIMS2 RIPOR1 RIT2 RITA1 RNASE4 RNASEH1 RNASEH2B RNASEH2C RNASET2 RND2 RNF112 RNF135 RNF157 RNF175 RNF19A RNF41 RNFT2 ROCK2 ROGDI RORB RPRM RPRML RPS6KL1 RRAD RRAGB RSPO2 RSPO3 RSRP1 RTN3 RTN4 RTN4RL1 RTP1 RUNDC3B RUSC2 RXRA RYR1 RYR2 S100A1 S100A10 S100A13 S100A16 S100A4 S100A6 S100A8 S1PR3 SALL2 SAMD11 SAMD14 SAP18 SAP30 SAP30L SARM1 SAT1 SATB2 SAXO4 SBF1 SBF2 SBK1 SCAMP5 SCARA3 SCCPDH SCD5 SCG2 SCG3 SCG5 SCGB1D2 SCGN SCIN SCN1A SCN2A SCN3B SCRG1 SCRIB SCRN1 SDC4 SDCBP2 SDHD SDS SEC11C SEC14L5 SEC31A SELENBP1 SELENOI SELENOP SEMA4A SEMA4F SEMA5A SEMA5B SERINC3 SERP1 SERPINA1 SERPINA3 SERPINA5 SERPING1 SESN1 SETBP1 SETMAR SEZ6L2 SFMBT2 SFRP2 SFRP4 SFXN5 SGSM1 SH2D5 SH3BGRL2 SH3GL2 SH3GL3 SH3GLB2 SHC3 SHISAL1 SHROOM3 SIGLEC10 SIGLEC5 SIN3B SIPA1L2 SIPA1L3 SLC11A1 SLC12A5 SLC13A5 SLC14A1 SLC16A3 SLC16A9 SLC17A7 SLC17A8 SLC18B1 SLC1A2 SLC1A3 SLC1A4 SLC1A5 SLC22A15 SLC22A4 SLC22A5 SLC24A3 SLC25A11 SLC25A14 SLC25A18 SLC25A20 SLC25A22 SLC25A23 SLC25A43 SLC29A3 SLC29A4 SLC2A10 SLC2A5 SLC2A6 SLC30A3 SLC35D4 SLC35F1 SLC35F3 SLC35G2 SLC35H1 SLC36A4 SLC38A1 SLC39A1 SLC39A11 SLC39A12 SLC39A14 SLC39A3 SLC40A1 SLC43A2 SLC44A1 SLC44A3 SLC45A4 SLC47A1 SLC47A2 SLC4A4 SLC5A11 SLC5A3 SLC60A1 SLC66A2 SLC6A1 SLC6A11 SLC6A12 SLC6A17 SLC6A7 SLC6A9 SLC7A10 SLC7A14 SLC7A2 SLC7A7 SLC7A8 SLC9A1 SLC9A2 SLC9A6 SLC9A9 SLCO1C1 SLCO2B1 SLCO3A1 SLFN11 SLIT2 SLIT3 SLITRK3 SLITRK5 SLMAP SMAD9 SMAP2 SMARCA1 SMARCD3 SMIM43 SMPD3 SMTN SMYD4 SNAP25 SNAP91 SNAPC4 SNCA SNCB SNN SNPH SNRPN SNTA1 SNTB1 SNTB2 SNX16 SNX7 SOBP SOCS2 SOD2 SORBS1 SORCS1 SORT1 SOSTDC1 SOWAHC SOX18 SOX2 SOX21 SOX9 SP110 SPAG1 SPARC SPARCL1 SPATA13 SPEN SPHKAP SPI1 SPINT2 SPIRE2 SPOCK1 SPON1 SPOP SPP1 SPRY4 SPSB1 SPTBN2 SPTSSA SQLE SRARP SRD5A1 SREK1 SRGN SRI SRM SRPRB SRPX SSBP4 SSPN SSTR2 ST6GAL1 ST6GALNAC3 ST6GALNAC5 ST6GALNAC6 ST8SIA1 ST8SIA3 STAC2 STARD7 STAT1 STAT3 STEAP3 STK26 STK3 STK32B STK33 STK38L STK4 STK40 STMN2 STOM STOML1 STON1 STOX1 STOX2 STRC STX10 STX1A STXBP5 STXBP6 SUCLG2 SULF1 SULF2 SULT4A1 SUMF1 SUSD4 SV2A SV2B SVEP1 SVOP SWAP70 SYBU SYMPK SYN1 SYN2 SYNC SYNGR1 SYNJ1 SYNM SYNPO2 SYNPR SYP SYPL1 SYS1 SYT13 SYT3 SYT4 SYT7 SYTL4 TAC3 TAF15 TAFA1 TAFA2 TAGLN TANC1 TANGO2 TANK TARS3 TATDN3 TBC1D16 TBC1D2B TBC1D7 TBCC TBPL1 TBXAS1 TCEA3 TCERG1 TCF7L2 TCTN1 TDG TDP1 TEK TERF1 TESC TEX2 TFAP2C TFE3 TFPI TFRC TGFA TGFBR2 TGFBR3 TGIF1 THBS3 THBS4 THEM6 THY1 TIAM1 TIMP3 TINF2 TIPE1 TIPE3 TJP2 TKT TLCD1 TLE2 TLL1 TLN2 TM4SF1 TM7SF2 TMBIM1 TMED10 TMED5 TMEFF2 TMEM100 TMEM119 TMEM121B TMEM130 TMEM132D TMEM145 TMEM14C TMEM151A TMEM158 TMEM160 TMEM169 TMEM176A TMEM178A TMEM198 TMEM236 TMEM243 TMEM266 TMEM33 TMEM43 TMEM47 TMEM51 TMEM54 TMEM59L TMEM63B TMEM74 TMEM74B TMEM9 TMEM91 TMEM97 TMIE TMOD1 TMT1A TMT1B TMX1 TNC TNFRSF11B TNFRSF12A TNFRSF14 TNFRSF19 TNFRSF1A TNFRSF21 TNFRSF25 TNIK TNK2 TNNI3K TNNT1 TNNT2 TNPO1 TNS1 TNS3 TOB2 TOGARAM1 TOLLIP TOMM34 TOR1A TP53BP2 TPD52 TPD52L1 TPM1 TPM2 TPP1 TPPP TPRA1 TPRG1L TPST1 TRAF3IP2 TRAF5 TRAK2 TRAM1 TRANK1 TRAPPC14 TRAPPC2 TRIB1 TRIM17 TRIM39 TRIM4 TRIM47 TRIM8 TRIM9 TRIO TRIP10 TRIP13 TRIP6 TRPC1 TSC22D1 TSC22D3 TSHZ3 TSLIG3A TSPAN15 TSPAN18 TSPAN3 TSPAN33 TSPAN6 TSPAN7 TSPAN9 TSPO TSPOAP1 TSPYL1 TSPYL5 TTC14 TTC19 TTC29 TTC39C TTC5 TTPAL TTYH1 TUBA4A TUBB2A TUBB2B TUBB6 TWF2 TWSG1 TXNIP TXNRD1 TYMS TYRO3 TYROBP UBALD1 UBE2D3 UBE2E2 UBE2L6 UBE2O UBE2Q1 UBR3 UCHL1 UCHL3 UCP2 UGP2 UHMK1 UHRF1 UNC13A UNC13C UNC5A UNC93B1 UNG UNKL USP14 USP15 USP3 VAMP1 VAMP2 VAMP5 VANGL2 VARS1 VASN VAT1 VAV3 VCAN VDAC3 VEZT VGF VIM VIP VIPR1 VIPR2 VPS13B VPS4B VSIG4 VSIR VTA1 VWF VXN WAS WASF1 WASL WDR47 WDR49 WDR7 WDR74 WDR86 WFDC1 WFS1 WIF1 WLS WNT7B WSB2 WWC1 XAF1 XBP1 XK XKR4 XPO6 YAF2 YAP1 YBX3 YPEL4 YWHAB YWHAG YWHAH YWHAZ ZC2HC1C ZC3HAV1 ZCCHC12 ZDHHC14 ZDHHC22 ZDHHC23 ZFP36 ZFP36L1 ZFP36L2 ZFP37 ZFYVE21 ZFYVE27 ZHX1 ZIC2 ZMPSTE24 ZMYM2 ZMYM3 ZMYND10 ZNF106 ZNF134 ZNF143 ZNF189 ZNF213 ZNF217 ZNF362 ZNF365 ZNF385B ZNF385D ZNF467 ZNF621 ZNF653 ZNF655 ZNF680 ZNF804A ZNF827 ZNF91 ZNHIT6 ZRANB2 ZSCAN31 ZYG11B
